Paper: PMC3610211
Source: Rummagene, which extracts columns of genes from supplementary tables. Genes are given as human symbols even where the study used another organism, and not in the table's order.

Column: 2040-2392-4-5-S4.xls-Sheet1-Unnamed_2; 2040-2392-4-5-S3.xls-Sheet1-Table_S2_Primer_sequences_for_PCR_amplification_of_coding_regions_of_five_mTOR_pathway_genes; 2040-2392-4-5.nxml--Gene
Caption: 2 for two of the largest genes sequenced, MYCBP2 (83 coding exons) and TSC2 (**4**)  Additional file 4: Table S3Individual exon coverage data for each pool of samples  Click here for file
Genes (5): FBXO45, MYCBP2, RHEB, TSC1, TSC2
